Paper: PMC6172814
Source: Rummagene, which extracts columns of genes from supplementary tables. Genes are given as human symbols even where the study used another organism, and not in the table's order.

Column: 12967_2018_Article_1637.nxml--Unnamed_0
Caption: patients were assigned to the high-risk group, versus 248 in the low-risk group (Fig. **6**)  Multivariate Cox regression analysis of 4 prognostic mRNAs associated with overall survival in prostate cancer patientsHOXB5GPC2ADCYAP1R1PGA5AMBN
Genes (10): ACSL6 AKR1B1 CLDN2 CYP19A1 EMX2 HOXB8 MCF2 MFSD2A SERPINA5 SPINK2

Column: 12967_2018_Article_1637.nxml--mRNA
Genes (5): ADCYAP1R1 AMBN GPC2 HOXB5 PGA5
